Paper: PMC12774775 (part 3 of 6)
Gene lists read by software from the paper's tables and supplementary files (Rummagene). Names were converted to human gene symbols, whatever the organism studied; row order is not kept.

Column: mmc3.xlsx-Sheet2_H3K27me3-Unnamed_11
Genes (2322): A2ML1, ABAT, ABCA3, ABCC12, ABCC8, ABHD5, ABLIM1, ABLIM2, ABLIM3, ABR, ACAN, ACE, ACER1, ACER2, ACHE, ACKR3, ACOT12, ACOXL, ACSBG1, ACSF3, ACSL5, ACSS1, ACTL8, ACTL9, ADA2, ADAM28, ADAM33, ADAM7, ADAMDEC1, ADAMTS1, ADAMTS10, ADAMTS12, ADAMTS14, ADAMTS2, ADAMTS20, ADAMTSL1, ADARB2, ADCY1, ADCY2, ADCY4, ADCY8, ADCYAP1, ADGRB1, ADGRB2, ADGRD1, ADGRE1, ADGRE3, ADGRG2, ADGRG5, ADGRL1, ADGRL3, ADGRV1, ADH6, ADORA2A, ADRA1A, ADRA2C, AFP, AGAP1, AGMO, AGTR1, AGTRAP, AGXT, AIRE, AJAP1, AK5, AKAP1, AKAP6, AKAP7, ALB, ALDH1A1, ALDH1L1, ALDH3B2, ALG1L2, ALK, ALKAL1, ALLC, ALOX15, ALOX5AP, ALPI, ALPL, ALX4, AMELX, AMZ1, ANGPT1, ANK1, ANK2, ANKRD24, ANKRD27, ANKRD30A, ANKRD31, ANKRD33, ANKRD34A, ANKRD44, ANKRD6, ANO2, ANO7, ANOS1, AP1M1, AP3B2, AP3M2, APBA1, APBB1IP, APCDD1, APLNR, APOBEC3A, APOD, APP, AQP1, AQP7B, AR, ARAP2, ARC, ARFGEF1, ARHGAP15, ARHGAP20, ARHGAP22, ARHGAP24, ARHGAP27, ARHGAP31, ARHGAP6, ARHGAP8, ARHGEF10L, ARHGEF15, ARID1B, ARID3C, ARID5A, ARID5B, ARK2C, ARMC12, ARMC3, ARNT2, ARSG, ARSL, ART5, ARX, ASAH2B, ASAP1, ASB1, ASB9, ASCL2, ASIC2, ASPG, ASRGL1, ATCAY, ATOH7, ATOH8, ATP12A, ATP1A3, ATP2A3, ATP2B2, ATP2B3, ATP4A, ATP4B, ATP5PF, ATP6AP2, ATP6V1B2, ATP6V1C2, ATP8A1, ATP8A2, ATP8B3, ATPSCKMT, ATXN7L1, AUTS2, AVP, AWAT2, AXIN2, B3GALNT1, B3GALT5, B3GNT2, B3GNT7, B4GALNT2, BAIAP2L1, BAMBI, BARX2, BATF, BATF2, BCAS3, BCL2, BCL2L14, BCL6, BCO1, BCORL1, BDH1, BDNF, BEGAIN, BEND2, BEND4, BEND7, BEST2, BFSP2, BHLHE23, BICDL1, BMP3, BMP4, BMP6, BMP7, BMPER, BMPR1B, BNC2, BNIP2, BNIP3, BNIP5, BPI, BRD1, BRINP2, BRSK2, BSN, BTBD9, BTC, BTG4, C10orf71, C10orf90, C11orf24, C19orf12, C1GALT1C1, C1QL1, C1QL2, C1QTNF7, C1QTNF9B, C1orf167, C1orf94, C20orf204, C2CD4C, C2orf80, C3orf18, C3orf22, C3orf70, C3orf85, C4BPA, C4orf17, C4orf50, C4orf54, C8orf48, C8orf90, C9orf72, CA10, CA5A, CABCOCO1, CABP2, CABP5, CACHD1, CACNA1A, CACNA1C, CACNA1D, CACNA1F, CACNA1G, CACNA1H, CACNA1I, CACNA2D1, CACNA2D2, CACNA2D4, CACNB2, CACNB4, CACNG1, CACNG2, CACNG4, CACNG5, CACNG7, CADM1, CADPS, CADPS2, CALB2, CALCOCO1, CALCRL, CAMK1D, CAMK2B, CAMK2N2, CAMP, CAMTA1, CAPN13, CAPN8, CAPSL, CARD11, CASKIN1, CASZ1, CATSPERG, CBFA2T3, CBX4, CBX6, CBX8, CCDC102A, CCDC120, CCDC13, CCDC141, CCDC159, CCDC170, CCDC171, CCDC182, CCDC187, CCDC33, CCDC38, CCDC63, CCDC7, CCDC73, CCIN, CCL17, CCL22, CCN4, CCNA1, CCNE1, CCNJL, CCNQ, CCR1, CCR6, CCR9, CCSER1, CCZ1B, CD247, CD300A, CD300C, CD300H, CD300LF, CD40LG, CD70, CD72, CD79B, CD82, CD83, CD8B2, CDH10, CDH11, CDH12, CDH13, CDH15, CDH16, CDH22, CDH23, CDH4, CDH5, CDH6, CDH9, CDHR4, CDK15, CDK2AP2, CDK4, CDKN1C, CDKN2C, CDKN3, CEACAM18, CEACAM20, CEACAM3, CEACAM8, CEBPA, CECR2, CELF2, CELF3, CELF5, CEP112, CEP295, CERKL, CES3, CES4A, CETN1, CFAP20DC, CFAP299, CFAP46, CFAP61, CFAP65, CFAP74, CFAP91, CFAP95, CFAP99, CGREF1, CH25H, CHAT, CHD5, CHFR, CHKB, CHMP4B, CHN1, CHN2, CHRM3, CHRNA3, CHRNB3, CHRNB4, CHST11, CHST2, CHST3, CHST4, CHST6, CIB2, CIB4, CIBAR2, CIDEA, CIMAP1D, CIMAP2, CITED1, CKAP4, CLCA4, CLCN4, CLCNKA, CLCNKB, CLDN14, CLDN23, CLEC11A, CLEC17A, CLEC20A, CLEC4G, CLIC5, CLIC6, CLN5, CLN8, CLOCK, CLRN1, CLVS1, CLYBL, CMKLR2, CMPK2, CMSS1, CMTM8, CNEP1R1, CNGA2, CNGA3, CNGB1, CNPY1, CNR1, CNR2, CNRIP1, CNTLN, CNTNAP2, CNTNAP3, CNTNAP3B, COBL, COL13A1, COL20A1, COL22A1, COL23A1, COL24A1, COL26A1, COL28A1, COL2A1, COL4A3, COL4A4, COL5A3, COL6A5, COL6A6, COL8A1, COL9A1, COLEC11, COLEC12, COMP, COPS7B, CORIN, CORO2B, COX4I1, COX4I2, CP, CPA3, CPAMD8, CPLX1, CPLX2, CPLX4, CPO, CPS1, CPZ, CRABP1, CRACDL, CRADD, CRB1, CREB3L3, CREB5, CREBL2, CRHR1, CRISPLD2, CRMP1, CRNN, CROCC, CROCC2, CRTAC1, CRX, CRYBA2, CRYBB1, CRYGN, CSGALNACT1, CSHL1, CSMD3, CT45A3, CTAG1A, CTAG2, CTCFL, CTPS2, CTRB2, CTSC, CTSF, CUX2, CX3CL1, CXADR, CXCL13, CXCR2, CXCR4, CXorf49B, CYB561, CYBRD1, CYP11B2, CYP21A2, CYP26A1, CYP26B1, CYP26C1, CYP2B6, CYP3A7, CYP46A1, CYP4F22, CYP7B1, DAAM1, DAB2, DAB2IP, DACT1, DACT2, DAGLA, DAGLB, DAPK1, DAXX, DBX1, DCAF4L2, DCAF8L1, DCDC2C, DCLK2, DCLK3, DCSTAMP, DCTN6, DDC, DDI1, DDIT4L, DEFA1B, DEFA4, DEFA5, DEFB107B, DEFB128, DEFB131A, DEFB134, DEFB135, DEFB136, DEK, DENND1C, DET1, DEUP1, DGAT2L6, DGKB, DGKG, DGKZ, DHODH, DHRS2, DHRS7C, DIAPH2, DIO3, DIPK1B, DIPK2A, DIRAS1, DISC1, DISP1, DISP3, DKK2, DKKL1, DLG3, DLGAP1, DLGAP2, DLGAP4, DLL3, DLX4, DLX5, DMBX1, DMRT1, DMRT2, DMRT3, DMRTA1, DMRTB1, DMXL2, DNAH10, DNAH11, DNAH5, DNAH6, DNAH7, DNAI3, DNAJB8, DNAJC1, DNAJC22, DNAJC5B, DNAJC5G, DNM1, DNMT3L, DOCK10, DOCK2, DOCK8, DOK2, DOK7, DPEP1, DPEP3, DPF3, DPP9, DPPA2, DPPA4, DPRX, DPYS, DPYSL2, DPYSL5, DRC11, DRC7, DRD2, DRGX, DROSHA, DTNBP1, DTX1, DUSP26, DUSP8, DUSP9, DUXA, DYM, DYNAP, DYNLRB2, DYRK1A, DYSF, DZANK1, EBF1, EBF2, ECE2, ECEL1, ECHDC3, ECT2, EDAR, EDN2, EDN3, EEF1A2, EFCAB10, EFCAB12, EFHD1, EFNA3, EFNB1, EFR3A, EFR3B, EGFLAM, EGR2, EIF3D, EIF4E3, ELFN1, ELN, ELOA2, ELOVL7, ELSPBP1, EMILIN2, EMX1, EN1, ENO4, ENPEP, ENPP6, ENPP7, ENTREP1, ENTREP2, EPB41L2, EPC2, EPHA5, EPHB1, EPHB4, EPO, EPX, ERCC6L2, ERICH1, ERICH5, ERLIN2, ERMN, ESAM, ESR1, ESRRG, ESX1, ETDA, ETV1, ETV7, EVC2, EXOC3L4, EXTL3, EYA2, EYA4, F5, FA2H, FABP5, FADS1, FADS2, FADS6, FAIM2, FAM107A, FAM110B, FAM131B, FAM13A, FAM170B, FAM171A1, FAM178B, FAM187B, FAM222A, FAM240C, FAM241B, FAM246B, FAM3D, FAM47E, FAM50B, FAM53A, FAM81B, FAM90A1, FAM9A, FAM9B, FAN1, FAR2, FARP1, FASTKD4, FAT3, FBLN2, FBN1, FBN3, FBRSL1, FBXL16, FBXO16, FCAR, FCER1A, FCER2, FCGBP, FCN2, FECH, FERD3L, FETUB, FGD2, FGD5, FGF12, FGF17, FGF18, FGF20, FGF7, FGFRL1, FIGNL2, FKBP6, FLG2, FLT1, FLT4, FLVCR2, FMN2, FN1, FNDC10, FNTA, FOS, FOXD2, FOXD4L1, FOXF1, FOXF2, FOXI1, FOXN4, FOXO6, FOXP1, FOXS1, FPR2, FRMD1, FRMD4A, FRMPD1, FRMPD2, FRMPD3, FRMPD4, FSCN2, FSTL5, FTCD, FTO, FUCA1, FZD2, FZD3, FZD8, GAB3, GABRA2, GABRB1, GABRR2, GAD1, GADL1, GAL, GALNT10, GALNT15, GALNT9, GAP43, GAS2, GAS7, GASK1A, GATA3, GATA4, GATA5, GCGR, GCK, GCM2, GDF10, GDF2, GDF6, GDF7, GEMIN6, GEMIN8, GFRA2, GHSR, GIPC3, GJB6, GJD4, GLCCI1, GLI2, GLI3, GLIPR2, GLIS1, GLIS3, GLP2R, GLRA1, GMNC, GMPR, GNA12, GNAI1, GNAO1, GNAS, GNAZ, GNG13, GNG2, GNG7, GNG8, GOLGA6L22, GOLGA7B, GOLGA8J, GOLIM4, GOLM1, GP5, GPAT3, GPC4, GPD1L, GPIHBP1, GPR12, GPR142, GPR20, GPR37, GPR4, GPR55, GPRIN3, GRAP2, GREM1, GRHPR, GRID2, GRID2IP, GRIFIN, GRIK4, GRIK5, GRIN1, GRIP1, GRIP2, GRK1, GRM2, GRM4, GRM7, GRPR, GSC, GSG1L, GSG1L2, GSTA3, GSTA5, GSX1, GSX2, GUCY2D, GYG2, GYPC, GZMB, H1-7, H2AP, H2BW1, H2BW2, H3-7, H6PD, HABP2, HAMP, HAO1, HAP1, HAS1, HCN4, HDAC4, HDAC9, HECW2, HERC5, HHAT, HHATL, HHIP, HHLA2, HID1, HIF3A, HIVEP3, HLA-C, HLX, HMCN1, HMGB4, HMGCLL1, HMX1, HNRNPA1L3, HNRNPH1, HOPX, HOXC13, HP, HPGDS, HRH2, HRK, HS3ST2, HS3ST6, HS6ST1, HSD17B3, HSPA12A, HTR2A, HTR4, HTR6, HUNK, HYDIN, ICA1, ICAM2, ICE1, ID4, IDUA, IFNA16, IFNA5, IFNL2, IFNL4, IFT22, IFT27, IFTAP, IGBP1, IGF2, IGF2BP1, IGFBP2, IGFBP5, IGFBPL1, IGFL1, IGFL4, IGSF10, IGSF11, IGSF5, IL12RB1, IL12RB2, IL15RA, IL16, IL17REL, IL1R2, IL1RAPL2, IL20RA, IL26, IL2RA, ILDR2, INHBB, INPP5D, INSR, INTS6L, IPCEF1, IPMK, IQGAP2, IQSEC1, IQSEC3, IRF4, IRF5, IRF8, IRX1, IRX3, ISG20, ISM2, ITGA11, ITGA8, ITGAX, ITGB1, ITGB2, ITGB3, ITGBL1, ITIH1, ITIH5, ITPRIPL1, JAK3, JAKMIP1, JAKMIP3, JCAD, JPH3, KALRN, KANK1, KANK3, KANK4, KASH5, KAZN, KBTBD12, KBTBD8, KCNA5, KCNAB1, KCNC2, KCNE2, KCNF1, KCNG3, KCNG4, KCNH1, KCNH4, KCNH6, KCNH8, KCNIP3, KCNJ12, KCNJ2, KCNJ4, KCNJ5, KCNJ6, KCNK12, KCNK17, KCNK18, KCNK2, KCNK3, KCNMA1, KCNN1, KCNN3, KCNQ1, KCNQ2, KCNT1, KCNU1, KCTD15, KCTD3, KDM2B, KDR, KEL, KERA, KHDRBS3, KIAA1755, KIF1A, KIF25, KIF5B, KIF5C, KIR2DL1, KIR2DL4, KISS1R, KIT, KLF15, KLHDC8A, KLHL29, KLK15, KLK4, KLRD1, KNCN, KNDC1, KPNA3, KREMEN1, KRT1, KRT2, KRT28, KRT3, KRT4, KRT73, KRT76, KRT77, KRT79, KRTAP10-11, KRTAP10-12, KRTAP10-3, KRTAP10-6, KRTAP10-8, KRTAP10-9, KRTAP12-1, KRTAP5-11, KRTAP5-5, KRTAP9-2, KRTAP9-4, KRTCAP2, KSR2, KTN1, KY, L1CAM, LACTBL1, LAIR1, LAIR2, LAMB2, LAMC3, LAMP3, LANCL3, LBHD2, LBX1, LCN10, LCNL1, LCP2, LDB3, LDLRAD4, LEF1, LELP1, LFNG, LGALS14, LGI3, LGR6, LHFPL7, LHX6, LIFR, LILRA5, LILRB1, LILRB4, LIMCH1, LIMS2, LIN28A, LINGO1, LINGO2, LIPH, LMAN1, LMF1, LMNTD1, LMNTD2, LMO1, LMO3, LMTK1, LMTK3, LNPK, LNX1, LOC101930434, LOC105369591, LOC105375112, LOC105376722, LOC105379278, LOC112267908, LOC112268067, LOC124900476, LOC124901165, LOC124901580, LOC124901866, LOC124902392, LOC124902436, LOC124903230, LOC124903233, LOC124903317, LOC124903827, LOC124904701, LOC124904792, LOC124909439, LOC128966744, LONRF1, LONRF2, LONRF3, LOXHD1, LOXL4, LPL, LPP, LRCH2, LRFN3, LRMDA, LRP2, LRRC15, LRRC27, LRRC4B, LRRC4C, LRRC55, LRRC7, LRRC71, LRRFIP1, LRRIQ1, LRRN2, LRTM2, LSM3, LSP1, LUZP2, LY6H, LY6L, LY6S, LY86, LY9, LYLDT1, LYPD1, LYPD2, LYPD4, LYPLAL1, LYSMD2, LYZL1, LYZL2, LZTS1, MAB21L4, MACROD2, MAD2L2, MADCAM1, MAFA, MAFB, MAG, MAGEA12, MAGEB10, MAGEB5, MAGEC3, MAGEF1, MAGIX, MAIP1, MAK, MAMDC2, MAML3, MAN1C1, MANF, MAP1LC3B2, MAP3K13, MAP3K14, MAP3K15, MAP3K7, MAP4K5, MAP6, MAP7D2, MAPK4, MAPK8IP2, MAPT, MARCO, MARVELD3, MAS1, MASP1, MAST3, MAST4, MATK, MATN1, MB, MBOAT4, MCC, MCCC1, MCF2L, MCF2L2, MCOLN3, MCTP1, MDFIC2, MDGA1, MDH1B, MED12L, MEIS1, MEIS3, MELK, MERTK, MESP1, MEST, METRNL, METTL21C, MEX3B, MEX3C, MFAP3L, MGAT3, MGAT4C, MGAT5, MGAT5B, MICALL2, MICU3, MID1IP1, MIER3, MINAR1, MINDY3, MINDY4, MINDY4B, MINPP1, MISO1, MITF, MLANA, MLLT1, MLN, MLPH, MLXIPL, MLYCD, MMD, MMD2, MMEL1, MMP15, MMP9, MOBP, MOGAT1, MOGAT2, MORF4L1, MOSPD2, MPHOSPH6, MPO, MPP1, MPP2, MPPED1, MPZL1, MRC1, MREG, MRFAP1L2, MRGPRE, MRGPRX1, MRGPRX2, MRO, MROH2A, MRPL15, MRPL36, MS4A7, MSH2, MSI1, MSI2, MSRA, MSX2, MT1G, MT4, MTDH, MTHFD2L, MTMR14, MTPAP, MTUS2, MUC16, MUC2, MUC20, MUC22, MUC3A, MUC4, MUC5AC, MUC5B, MUC6, MUCL1, MUCL3, MXRA5, MYB, MYBPC1, MYBPC2, MYF5, MYH13, MYH14, MYL10, MYL2, MYL3, MYLK3, MYLK4, MYO15A, MYO15B, MYO16, MYO18B, MYO7A, MYOCD, MYOF, MYOM1, MYOM2, MYRIP, MYT1, MYT1L, MZT2B, NAALADL2, NABP1, NACA2, NALF2, NARS2, NAT1, NAT2, NAV1, NAV2, NAV3, NBAS, NBEA, NBPF20, NBPF3, NCAM1, NCAN, NCAPH, NCF4, NCK2, NCMAP, NCR1, NDRG4, NDUFB4, NEB, NECAB1, NEDD1, NEFL, NEFM, NETO1, NEU2, NEU4, NEUROD1, NEUROD2, NEUROD6, NFAM1, NFATC1, NFIA, NFIB, NFIC, NFILZ, NGB, NGEF, NGFR, NHSL2, NIBAN1, NIM1K, NKAIN2, NKAIN4, NKD1, NKX1-1, NKX2-2, NKX2-5, NKX2-6, NKX2-8, NKX3-1, NKX6-1, NKX6-2, NKX6-3, NLRP1, NLRP13, NLRP2, NLRP5, NLRP7, NLRP8, NMU, NNMT, NNT, NODAL, NOS1AP, NOS2, NOTCH3, NOTO, NOTUM, NOX3, NPAS2, NPAS3, NPAS4, NPBWR1, NPHS1, NPNT, NPR3, NPSR1, NPTX1, NPTX2, NPTXR, NR0B2, NR5A2, NRCAM, NRG1, NRG2, NRG3, NRK, NRL, NRN1, NRROS, NRXN2, NRXN3, NT5C2, NTF3, NTM, NTN1, NTRK1, NTSR2, NUAK2, NUDT14, NUP210, NUP62, NXF3, NXPH2, NXPH3, NYAP2, OCA2, OCLN, ODAD2, ODF1, OGDHL, OLFM4, OLFML2B, OLFML3, OLIG2, OMA1, ONECUT2, ONECUT3, OPCML, OPN5, OPTC, OR10G6, OR1I1, OR2J2, OR2S2, OR2W3, OR4C46, OR4E1, OR52K1, OR6Q1, OR7D2, OR7D4, OR9Q1, OSBPL5, OSBPL6, OSR1, OTOF, OTOL1, OTOP3, OTOS, OTP, OTUD6A, OTUD7A, OVCH1, OVOL1, OVOL2, P2RY14, PABPN1L, PACSIN1, PADI2, PALD1, PALM, PALS2, PANX1, PAPLN, PAPPA2, PAPSS1, PAQR8, PARG, PARM1, PARVG, PAX2, PAX3, PAX5, PAX7, PAX9, PBLD, PBOV1, PCBP3, PCDH15, PCLO, PCSK1N, PCSK5, PDCD1, PDE10A, PDE1C, PDE4B, PDE4C, PDE4D, PDE6B, PDGFRA, PDGFRB, PDHA1, PDHB, PDIA6, PDZD4, PEG10, PELI2, PES1, PGA3, PGA4, PGBD5, PGCKA1, PGM3, PGRMC1, PHACTR1, PHACTR3, PHF21B, PHF24, PHF8, PHOX2B, PID1, PIGX, PIK3C3, PIK3CD, PIK3R5, PIP4K2A, PIWIL1, PIWIL3, PKD1L2, PKDCC, PKHD1, PKNOX2, PLA2G2A, PLA2G2C, PLAAT1, PLAAT5, PLAC9, PLCB4, PLCD1, PLCG2, PLCH1, PLCL2, PLD1, PLEKHA7, PLEKHG4B, PLG, PLLP, PLP1, PLXDC1, PLXNA1, PLXND1, PMFBP1, PMS2, PNMA2, PNMA3, PNMA6A, PNMA6E, PNMA8B, PNMA8C, PNOC, PODN, PODXL2, POFUT3, POLN, POLR1F, POMC, POP5, POSTN, POTEE, POU2AF3, POU3F1, POU4F3, PPA1, PPFIA4, PPP1R16B, PPP1R2, PPP1R3G, PPP2R2B, PPP6R3, PRAC1, PRAM1, PRB1, PRB2, PRB3, PRDM11, PRDM14, PRDM16, PRDM9, PRDX4, PREX1, PRF1, PRICKLE2, PRIMA1, PRKAG2, PRKAG3, PRKCG, PRKD1, PRKG1, PRKG2, PRKN, PRL, PRLH, PRNP, PRODH, PROSER2, PRPF18, PRPH, PRPS1, PRPS1L1, PRR20G, PRR23E, PRR33, PRR5, PRRC1, PRRX1, PRSS2, PRSS21, PRSS51, PRSS56, PRSS57, PRTN3, PRX, PSG3, PSMD1, PSMD2, PSMG3, PTCHD1, PTCHD4, PTGER2, PTGFR, PTGIS, PTH1R, PTPN20, PTPN5, PTPRN, PTPRO, PTTG1IP, PTTG2, PURG, PVALB, PVALEF, PWWP3B, PXDN, PXDNL, PXMP4, PXYLP1, PYDC1, PYY, QPRT, QSOX2, RAB11FIP4, RAB17, RAB37, RAB6B, RAB9B, RABAC1, RADIL, RADX, RAET1G, RAI14, RAI2, RAMP3, RANBP3L, RAPGEF2, RARB, RASAL3, RASD2, RASGEF1A, RASGRF1, RASGRP2, RASSF4, RBFOX1, RBFOX3, RBM20, RBMS3, RBP3, RBP7, RBPJ, RBSN, RCOR2, RCVRN, RD3, RDH8, RDX, RECK, REEP1, RELL1, RELN, REPS2, RERG, RESP18, RET, RETNLB, RETREG1, RFC5, RFLNA, RFPL1, RFPL2, RGL3, RGMB, RGPD8, RGS11, RGS17, RGS18, RGS21, RGS3, RGS4, RGS5, RGS6, RGS7, RGS7BP, RGS8, RGS9, RHBDL3, RHCG, RHOU, RHPN1, RIDA, RIIAD1, RIMBP2, RIMKLA, RIN2, RIPOR2, RIPPLY2, RMP64, RNF182, RNF212, RNF220, RNFT2, ROBO1, ROPN1B, RPF1, RPH3A, RPH3AL, RPL22L1, RPL38, RPL39L, RPS19BP1, RPS6KA2, RPS6KC1, RRAD, RRAGC, RRAGD, RSPO1, RSRC1, RTL6, RTN1, RTN4R, RTP4, RUFY4, RXFP2, RXFP3, RXRG, RYBP, RYR1, RYR2, RYR3, S100A7A, S100B, SACK1D, SAGE1, SALL1, SAMD11, SAMD3, SAMD4A, SAMD5, SAP130, SASH1, SATB2, SAXO1, SBK1, SBK2, SCAPER, SCARA5, SCARF2, SCCPDH, SCEL, SCG3, SCHIP1, SCIN, SCML2, SCN10A, SCN11A, SCN1A, SCN4A, SCN5A, SCN7A, SCN8A, SCNN1B, SCNN1G, SCPEP1, SCTR, SCUBE1, SCYGR3, SCYGR5, SCYGR6, SDC2, SDK1, SDK2, SDR42E1, SEC14L4, SEC14L6, SEC16B, SELENOP, SELENOV, SEMA3E, SEMA4D, SEMA5A, SEMA5B, SEMA6A, SEMA6B, SEPHS1, SEPTIN4, SEPTIN5, SERINC2, SERPINA3, SERPINB10, SERPINB11, SERPINB8, SERPINB9, SERTAD4, SEZ6, SEZ6L, SFMBT2, SFRP1, SFTA2, SFXN1, SGCE, SGCG, SGMS1, SGSM1, SH2B2, SH2D1A, SH2D4A, SHANK1, SHC2, SHD, SHE, SHH, SHISA9, SHISAL1, SHISAL2A, SHOX2, SHROOM3, SHTN1, SIDT1, SIGLEC10, SIGLEC12, SIGLEC14, SIGLEC16, SIGLEC5, SIGLEC6, SIGLEC8, SKIC8, SLA, SLAMF7, SLC12A3, SLC12A7, SLC14A2, SLC15A3, SLC17A9, SLC18A2, SLC19A1, SLC19A3, SLC1A3, SLC1A6, SLC22A12, SLC22A31, SLC22A7, SLC24A2, SLC24A3, SLC25A37, SLC25A41, SLC28A1, SLC29A3, SLC29A4, SLC2A14, SLC2A5, SLC30A2, SLC30A3, SLC30A8, SLC35D3, SLC35F6, SLC38A3, SLC38A4, SLC38A8, SLC39A12, SLC3A1, SLC40A1, SLC41A2, SLC44A2, SLC45A4, SLC47A1, SLC4A1, SLC4A5, SLC4A8, SLC5A1, SLC5A4, SLC5A5, SLC6A1, SLC6A11, SLC6A12, SLC6A13, SLC6A2, SLC6A3, SLC7A10, SLC7A14, SLC8A3, SLC8B1, SLC9A3, SLC9A9, SLCO2A1, SLCO2B1, SLFN12L, SMAD2, SMAD4, SMIM10L2A, SMIM44, SMOC2, SMPD3, SMTNL2, SMUG1, SNCAIP, SNED1, SNTG2, SNX13, SNX18, SNX20, SNX31, SOBP, SORBS1, SORBS3, SORCS1, SORCS2, SORT1, SOWAHB, SOX17, SOX6, SOX8, SP4, SPACA3, SPAG6, SPANXB1, SPANXC, SPANXN5, SPATA18, SPATA31A6, SPATA31C2, SPATA31F3, SPATS2L, SPDYE4, SPECC1, SPHKAP, SPIC, SPINK2, SPMAP2L, SPMIP5, SPNS3, SPOCK2, SPON1, SPP1, SPR, SPRING1, SPRY2, SPTB, SPTBN4, SPTSSA, SRCIN1, SRD5A2, SRRM3, SRSF12, SSBP3, SSC5D, SST, SSTR5, SSUH2, SSX3, ST18, ST8SIA2, ST8SIA3, ST8SIA4, ST8SIA5, STAB1, STAC, STAC2, STARD8, STEAP1B, STEAP3, STK31, STK32B, STK32C, STK39, STMN4, STPG2, STT3B, STX11, STX8, SUB1, SUGCT, SULF1, SULT2A1, SULT2B1, SUV39H1, SV2B, SVOP, SYCP2L, SYDE1, SYN2, SYN3, SYNDIG1L, SYNE1, SYNE3, SYT3, SYT6, SYT7, SYTL2, SYTL5, TAAR1, TAAR6, TAC3, TAC4, TACR1, TAF1L, TAMM41, TARM1, TARS1, TAS2R1, TASL, TBATA, TBC1D1, TBC1D3F, TBC1D3H, TBR1, TBX3, TBX4, TCEAL5, TCERG1, TCERG1L, TCF23, TCF3, TDRD10, TDRD7, TECRL, TENM1, TENM4, TERT, TESC, TEX11, TEX13A, TEX13D, TEX15, TEX29, TEX51, TF, TFCP2L1, TFF1, TG, TGM2, THAP12, THOC1, TIGAR, TIPARP, TLE1, TLE2, TLE3, TLE6, TLE7, TLL2, TLR7, TM4SF4, TMC3, TMEM106C, TMEM119, TMEM121, TMEM130, TMEM132B, TMEM135, TMEM163, TMEM170B, TMEM174, TMEM179, TMEM200A, TMEM215, TMEM242, TMEM255A, TMEM255B, TMEM26, TMEM270, TMEM273, TMEM275, TMEM37, TMEM59L, TMPRSS15, TMPRSS3, TMPRSS5, TMPRSS6, TMTC1, TNFRSF11A, TNFRSF11B, TNFRSF1B, TNFSF11, TNFSF9, TNKS, TNNT3, TNRC6C, TNS1, TNS2, TNXB, TOP1MT, TOPAZ1, TOX2, TP53I11, TPO, TPRG1, TPSAB1, TPSB2, TPSD1, TPSG1, TPTE, TRABD2A, TRABD2B, TRANK1, TRAPPC9, TRARG1, TRAT1, TRIB2, TRIL, TRIM2, TRIM29, TRIM31, TRIM51G, TRIM54, TRIM9, TRIO, TRIP13, TRMT10B, TRMT11, TRMT9B, TRPC3, TRPM1, TRPM2, TRPM5, TRPS1, TRPV3, TRPV5, TRPV6, TSHZ3, TSNARE1, TSPAN18, TSPEAR, TSSC4, TTBK1, TTC28, TTC6, TTC7B, TTLL2, TTLL6, TTLL8, TTN, TTYH1, TUBB4A, TUBB8, TUBB8B, TUBGCP5, TWIST2, TXNDC16, UBASH3A, UBE2E1, UBE2I, UBE2QL1, UBE3D, UBL3, UCMA, UHRF2, UNC13A, UNC13B, UNC5A, UNC5B, UNC5C, UNC93A, UNCX, UPB1, UPP2, URAD, URI1, UROC1, USH1G, USP12, USP17L2, USP25, USP26, USP29, USP6NL, UTF1, UTS2R, VAPA, VAV3, VAX2, VCX3B, VENTX, VEPH1, VIL1, VIM, VIPR2, VIT, VNN1, VRTN, VSTM2L, VSTM4, VSX1, VWA3B, VWA5B1, WAC, WASHC1, WDFY4, WDR1, WDR64, WDR70, WDR86, WFDC1, WFIKKN2, WIPF3, WIPI2, WLS, WNK2, WNK3, WNT1, WNT11, WNT3, WNT3A, WNT4, WNT5A, WNT9B, WRAP73, WSCD1, WT1, XIRP1, XKR5, XKR6, XKR7, XYLT1, YPEL1, YTHDF1, ZAN, ZAP70, ZBTB10, ZBTB16, ZBTB18, ZBTB40, ZBTB46, ZBTB7C, ZBTB8A, ZBTB8B, ZC3H18, ZCCHC2, ZDHHC11B, ZDHHC4, ZEB1, ZFHX3, ZFHX4, ZFP41, ZFP90, ZFP92, ZFPM1, ZFPM2, ZFR2, ZFYVE28, ZG16B, ZIM3, ZMAT3, ZMAT4, ZNF107, ZNF117, ZNF135, ZNF157, ZNF19, ZNF20, ZNF207, ZNF229, ZNF23, ZNF256, ZNF273, ZNF331, ZNF333, ZNF347, ZNF362, ZNF385B, ZNF385C, ZNF385D, ZNF415, ZNF423, ZNF438, ZNF439, ZNF441, ZNF469, ZNF488, ZNF502, ZNF518B, ZNF530, ZNF536, ZNF579, ZNF641, ZNF660, ZNF662, ZNF664, ZNF665, ZNF69, ZNF700, ZNF703, ZNF704, ZNF709, ZNF730, ZNF766, ZNF792, ZNF799, ZNF83, ZNF853, ZNF92, ZNRF4, ZSCAN1, ZSCAN10, ZSCAN18, ZSWIM2

Column: mmc4.xlsx-RARg_Peaks_at_SCC-25_SE_Sites-Nearest_Gene
Genes (90): ABCA4, ACTB, ACTG1, ANXA8, ARAP1, ARMC5, AVPI1, BLCAP, C11orf68, C11orf86, CFL1, CFLAR, COQ4, COQ8B, CTDSP1, CTPS1, ENO3, FAT2, FOLR1, FOSL1, GJB3, GPR137, HCFC1R1, HDGF, HOOK2, HOXA3, IGFL2, IL24, IL37, INPPL1, ITGB4, ITPRIP, JUNB, KAZALD1, KDM1A, KDM6B, KRT17, KRT5, KRT78, LAMB3, LAMTOR1, LFNG, LITAF, LITAFD, LMNA, LOC114841035, LUZP1, MAPKBP1, MICAL2, MIDN, MMP14, NAA25, NIBAN2, OR1J2, P3H2, PADI1, PLAU, PLEC, PLXNB2, POLD4, PRDX5, RAB34, RAD50, RHOD, S100A16, S100A2, SEPTIN10, SIGIRR, SLC48A1, SLX4IP, SPATS2, SPC24, SPEN, SYT8, TAGLN2, TMSB4X, TNFRSF1A, TNIP1, TPRG1, TUBA1C, UQCC1, UQCRHL, USP31, UTP11, VAV2, VPS28, VSIR, WDR38, YWHAG, ZDHHC7

Column: mmc4.xlsx-RARg_Peaks_at_SCC-25_SE_Sites-SE_Target_Gene
Genes (148): ACTB, ANAPC15, ANO9, ANXA6, ARL4C, ARNT2, ATN1, B4GALNT4, B4GALT1, BCL2L10, BRAT1, CAMK2G, CARHSP1, CASP10, CATIP, CCDC85B, CD44, CD7, CDH23, CLDN9, CNN3, CPSF1, CRABP2, CTSW, DENND6B, DKK3, EFNA2, ENDOU, ENO3, ERRFI1, ESRRA, FAM25C, FAM25G, FAM9C, FBLIM1, FBXL18, FERMT3, FOLR1, FOLR3, FSCN1, FSCN2, GAST, GCLM, GJB4, GP1BA, GRINA, GSTO2, HOXA1, HOXA2, HOXA3, HOXA4, HOXA5, HOXA6, HOXA7, HOXA9, HSD11B1, HTR1D, IGF2, IGFL1, IL1B, IL20, INCA1, IRF1, ITGB1, JAG1, KCNH3, KIAA0513, KRT14, KRT16, KRT4, KRT5, KRT6A, KRT6B, KRT6C, KRT78, KRT8, KRT80, KRT9, LDLR, LRTOMT, LTBP3, LTBR, LZTS2, MEF2A, MUC4, MUS81, MYC, NAA38, NNAT, NR6A1, OLFML2A, OR10H5, P2RY6, PADI3, PARP10, PDE2A, PHLDA1, PIGR, PLA2G4B, POU3F1, PRPH, PTGS1, RAB3IL1, RAPGEF3, RHOU, RPL22L1, RPL35, RPS6KA4, RTBDN, S100A1, S100A14, S100A4, SACK1C, SARDH, SCNN1A, SCNN1G, SEMA4A, SFRP5, SIGIRR, SLAMF9, SLC16A3, SLC22A5, SLC44A3, SLC7A7, SLFNL1, SMIM5, SNN, SNX32, SOWAHC, SPARC, STXBP1, SYT12, TBC1D10C, TGFB1I1, TH, TINAGL1, TNFRSF9, TNFSF10, TNNI2, TP63, TRAF4, TRAFD1, TRPT1, UPK2, UQCRHL, URM1, ZP3, ZSWIM4

Column: mmc6.xlsx-1_6h_Up_PAR_Only-Unnamed_1
Genes (406): A4GALT, AAK1, ABCC10, ABCG2, ABHD2, ACE2, ACP6, ACSL5, ADAMTS14, ADARB2, ADGRF1, ADRA1D, AFF1, AGFG1, AGFG2, AGPAT3, ALDH1A3, ALOX5AP, ANKRD2, ANKRD33B, ANXA11, AOC1, AP4B1, APBA1, APOL3, APOL6, APPL1, ARFGAP3, ARHGAP10, ARHGDIB, ARHGEF26, ARHGEF3, ARID3B, ARL14EPL, ARPIN, ARRB2, ASAP1, ATF7IP2, ATOSA, B3GNT8, BAMBI, BCL10, BCL2L11, BICDL1, BMPR1A, BOLA2B, C1GALT1, C1GALT1C1, CACNG6, CAMK1D, CAMK2A, CARD6, CARMIL1, CASK, CASP9, CBLB, CCDC33, CCDC80, CCDC92, CCL26, CCND2, CCNDBP1, CD14, CDH5, CDH6, CDIN1, CDK7, CDR2, CDX2, CEL, CEMIP, CEP70, CEP85L, CHST11, CHST7, CLDN7, CLEC2D, CLOCK, CLU, CNGA1, CNGB1, CNNM4, CNR1, COL8A1, CRISPLD2, CRTAC1, CSF1, CTNND1, CYP1A1, CYP26A1, CYP26B1, CYP2S1, CYRIA, CYSRT1, DAB2IP, DACT1, DAPK1, DAPK2, DLG1, DLK2, DNAJC22, DNAJC25-GNG10, DOCK11, DOCK8, DTX3L, DTX4, EDARADD, EGLN1, EHF, ELMOD1, ELOVL6, ELOVL7, EMP1, ENDOD1, ENTPD7, EPS8, ERICH5, ERP27, ESX1, ETV6, EVA1C, EXOC6, EXPH5, EYA2, FAAP24, FAM110C, FAM131B, FAM13B, FAM43A, FAT3, FBLIM1, FGD4, FGF12, FGF19, FHAD1, FHOD3, FLOT1, FOSB, FOXK1, FRK, FUT8, FZD5, GALNT4, GATA3, GBP2, GBP4, GGA2, GLP2R, GLUL, GPATCH11, GPR37L1, GRB7, GREB1L, GSDME, H2AC25, HCAR2, HCAR3, HDAC9, HEG1, HES2, HIC1, HOXA2, HOXB3, HRK, HS3ST2, HTRA3, IDH1, IFFO2, IFIT2, IFIT3, IFT81, IGFBP1, IKZF2, IL1RN, INAVA, INPP1, IRF1, ISLR2, ISM1, ITGA4, ITGB3, ITPKC, KANSL3, KLF3, KLK13, KLK5, KLK6, KLK7, KLK9, KPNA7, LBH, LCN2, LGALS8, LHFPL2, LIF, LIFR, LIMK1, LITAF, LONRF1, LOXL4, LPIN1, LRG1, LYPD1, MAP3K5, MAP7D2, MARVELD3, MB21D2, MDGA1, MEF2C, METTL21A, MIA2, MINDY2, MMP1, MMP12, MMP13, MMP7, MOV10L1, MPPED2, MROH6, MUC20, MUC4, MYADM, MYEOV, MYOCD, NANOS1, NDRG4, NEDD4L, NETO2, NGFR, NIBAN1, NIM1K, NINL, NOS1AP, NPAS2, NR2F2, NR5A2, NR6A1, NRG4, NRP1, NRP2, NT5C2, NTF3, NTN1, NTRK2, OAF, OASL, OAT, OSBPL7, OTUB2, OTUD7B, P2RY2, P2RY6, PACSIN2, PAQR7, PARP14, PARP4, PARP9, PAX6, PBX1, PCDH1, PCSK5, PDE5A, PDP1, PDZD2, PELI2, PFKFB3, PGM2L1, PGPEP1, PHACTR2, PHLPP1, PLCE1, PNKD, POLB, POU2AF3, POU2F3, PPARG, PPP1R12B, PPP2R2B, PRKAG2, PRR15, PRRG4, PRXL2A, PTK2B, PTPRJ, PTPRS, PUS10, PXYLP1, RABGAP1L, RAC2, RALGPS2, RARB, RASA4B, RASGRF1, RASL11A, RBM20, RBM47, RBPMS, RCBTB1, RGPD6, RIPOR2, RND1, RNF208, ROR1, RTP4, SACK1A, SAMD12, SAMD9L, SASH1, SCNN1A, SCNN1G, SEC16B, SELENOP, SERPINB13, SERPINB9, SGTB, SH3RF3, SHH, SIPA1L2, SIX1, SKAP2, SKIL, SLC22A5, SLC25A28, SLC2A12, SLC34A3, SLC35E2B, SLC41A2, SLC48A1, SLC6A2, SLFN5, SMAD3, SMAD6, SMCHD1, SMIM29, SNCAIP, SOX4, SOX7, SOX9, SPC25, SPEN, SPR, SPRED1, SREBF1, SRGAP1, SRGAP3, SSPN, ST3GAL1, STK39, STOX2, STRA6, SUSD6, SYNPO2, SYT12, SYTL2, TACSTD2, TCF7, TDRD7, TFPI, TFPI2, TG, THEM6, TIFA, TIMP3, TJP3, TLCD4, TLR4, TMC5, TMEM44, TMEM51, TMEM52B, TMPRSS11E, TMPRSS4, TMT1A, TNFAIP2, TNFRSF9, TNFSF15, TOX2, TP53INP1, TRAFD1, TRIM2, TRIM21, TRIM34, TRIM6, TRIM69, TRPV6, TSC22D3, TSPAN15, TTC6, TXK, UBE2D1, UGCG, UGT1A1, USP31, VPS13D, VWA8, WNT16, WNT2B, WNT7B, XPR1, ZBTB10, ZC3H12C, ZFHX3, ZMYM1, ZNF704, ZNRF1, ZSWIM4

Column: mmc6.xlsx-2_6h_Up_PAR_KO-Unnamed_1
Genes (128): ABCA1, ABTB3, ADAM19, ADAMTS16, ADRA1B, AKAP12, ALKBH8, ANGPTL4, ANXA10, APOBEC3B, AQP3, ARSI, ATP9A, BCL3, BHLHE41, BIK, CA2, CALML3, CAVIN2, CCDC71L, CDKN2B, CGNL1, CRABP2, CTSH, CYP24A1, DHRS3, EDAR, EFHD2, ELF3, EPB41L1, FAM107B, FAM20C, FAM3C, FBXO32, FGD3, FOXA1, FOXQ1, FYB1, GABARAPL1, GALNT12, GATA6, GCNT3, GFI1, GNPDA1, GPRC5A, GPRC5B, HAS2, HAS3, HOXA1, HOXA3, HOXA4, HOXA5, ID1, IGFBP3, IGFBP6, IL1B, IL33R, ITCH, KCNN4, KIAA0513, KLK10, KRT13, KRT15, KRT7, KRT80, LAMA4, LOXL2, LRATD2, MAP3K9, MARCKS, MCC, MECOM, MEIS2, MOK, MTUS1, MYB, NAV2, NDFIP1, NEDD9, NIPAL1, NKX1-2, NMU, NR2F1, NRIP1, NTAN1, OLR1, PAPPA, PEAR1, PISD, PLAT, PLPP3, PRICKLE1, PRKCE, PTAFR, PTGES, PTPRH, RAI14, RAPGEF3, RAPGEF5, RASSF6, RBP1, RFFL, RNF207, RPS9, RUNX2, SAMD9, SCEL, SEC14L2, SIPA1, SLC16A14, SLC9A7, SMIM3, SPOCD1, SRPX2, STOM, SUOX, SYTL3, THBD, TINAGL1, TMCC3, TMEM156, TMTC2, TNFSF10, TRIM25, TTC9, VSIR, WWTR1, ZNF503

Column: mmc6.xlsx-3_6h_Down_PAR_Only-Unnamed_1
Genes (351): ACAP3, ADARB1, ADAT2, ADPRHL1, AFAP1L1, AGAP6, AHRR, AIPL1, AJUBA, ALS2CL, AMIGO2, ANKRD1, ANKRD13D, ANO8, APCDD1L, AREG, ARHGAP18, ARHGAP42, ARHGEF10, ARL4C, ARRDC4, ASCL2, BCL11A, BCL11B, BDKRB2, BMPR1B, CACNG4, CAMK2D, CAMK4, CASZ1, CCDC57, CCDC78, CCDC88B, CCDC9B, CCN1, CCN3, CCNL2, CD36, CDC42EP3, CDK5R1, CDKN1A, CDKN1C, CENPT, CGB7, CITED2, CITED4, CLDN1, CLN8, CLTCL1, COBL, COL27A1, COL7A1, CRIP2, CRYBG2, CSF2, CSPG4, CSRNP1, DCBLD1, DCLK2, DGKA, DIO2, DKK1, DLGAP4, DLX2, DLX3, DNAJA4, DUSP4, DUSP7, DUSP8, EDN2, EDNRA, EFNB1, EFS, ELFN2, ELL2, ENGASE, EPHA3, EPHB3, ERF, EVA1A, EVPL, F2R, F2RL1, F3, FAM135A, FAM156B, FAM174A, FGFR3, FHOD1, FLVCR2, FMNL1, FOS, FOXC2, FOXD1, FRMD4A, FST, FUT1, FZD1, GAS1, GDI1, GHR, GIGYF1, GJA3, GJB2, GJB6, GLI2, GLS, GNAI1, GOLGA8A, GPR39, GPR68, GRAMD2B, GRIK2, GSDMC, GSTT2B, GTF2H2, H4C14, HAGHL, HIC2, HMGA2, HR, HSF4, ICAM5, ID3, IFITM10, IGF2, IGSF9, IL11, IL18, IL18BP, IL1RAP, IL6, IL6R, IL7R, INHBA, IQANK1, IRF6, IRS1, ITGA6, ITGB8, ITPRID2, JAG1, JMJD7-PLA2G4B, JPH2, JUN, JUNB, KCNK1, KCTD11, KIF13A, KIF26A, KIFC2, KLF10, KLF13, KLF6, KLHL17, KRABD3, KRT17, KRT6C, L1CAM, LCAT, LDLRAD4, LENG8, LETM2, LIPG, LOX, LRIG3, LRRC17, LTB4R, LTB4R2, LURAP1L, LY6G5B, MAFB, MAGED4, MALL, MAMDC4, MDFI, MDFIC, MEF2A, MEGF9, MFNG, MFSD2A, MICAL1, MICAL2, MICALL2, MISP, MMP9, MMRN2, MSC, MST1R, MTAP, MTSS1, MTSS2, MTURN, MUC1, MYBL1, MYH15, MYO15B, NAB2, NABP1, NDRG1, NEFL, NEURL1B, NGF, NLGN2, NLRP1, NOCT, NOTCH1, NOTCH3, NPY4R, NRARP, NRBP2, NRG1, NTNG1, NUAK1, NUAK2, OBSCN, OLFM2, PABPC1L, PALLD, PAQR5, PARD6G, PCDH7, PDE7A, PDGFA, PDLIM2, PER2, PHLDA2, PHLDB3, PID1, PIF1, PIK3CD, PITPNM3, PLEC, PLEK2, PLEKHG2, PLEKHG5, PLXNA3, PMAIP1, POLR2A, PPAN-P2RY11, PPP1R14C, PPP1R1C, PPP1R3C, PPP1R9B, PPP2R5B, PTCH1, PTGS2, PTHLH, PTP4A3, RAB11FIP3, RAB27B, RAB30, RAD52, RAP1GAP, RARA, RASA3, RASSF10, RASSF9, RGMB, RGPD5, RGS2, RHOB, RIMKLB, RTL10, RTN4RL1, SAMD4A, SCD5, SEMA3F, SEPTIN5, SERPINB5, SERPINE1, SERTAD3, SFI1, SFN, SGSM2, SH2D5, SH3PXD2A, SH3RF2, SHISAL1, SIK1, SIX2, SKA1, SLC12A4, SLC26A6, SLC30A1, SLC31A2, SLC38A2, SLC7A2, SLCO1B3-SLCO1B7, SMTN, SNAI2, SOCS1, SOX2, SOX6, SP4, SPON2, SPSB1, SQLE, STK17B, STON2, STXBP1, SUSD4, SYNC, SYNM, SYT15, SYT8, TACC2, TBX1, TCF20, TFAP2C, TFEB, TH, THSD1, TIGAR, TLL1, TMCC1, TMEM171, TMEM200A, TMEM92, TMTC1, TNFAIP8, TNFRSF25, TNS4, TOM1L2, TRAM2, TRIM39, TRIM47, TRIM73, TRIM9, TUBB3, UAP1L1, UVSSA, VANGL2, VAV3, VEGFC, VIM, WHRN, WNT7A, WNT9A, XDH, YJEFN3, ZBED2, ZC3H12A, ZDHHC11B, ZFP36, ZFP36L2, ZIC5, ZNF276, ZNF281, ZNF474, ZNF692
